Paper: PMC7836161
Source: Rummagene, which extracts columns of genes from supplementary tables. Genes are given as human symbols even where the study used another organism, and not in the table's order.

Column: 13059_2020_2252_MOESM9_ESM.xlsx-EWAS-ENLOC-PREDIXCAN-GENES-Unnamed_2; 13059_2020_2252_MOESM7_ESM.xlsx-EWAS-GENES-INCLUDED-IN-ANALYSIS-Additional_Table_A5_Rare_variant_silver_standard_genes_included_in_the_analysis
Caption: Additional file 9 PrediXcan and enloc results for presumed causal genes in the rare variant based silver standard
Genes (64): ABCA1 ABCB6 ACACB ACAN ADAMTS3 ADAMTS6 AMOTL1 ANAPC5 AP1M2 APOA1 APOA5 APOB APOC3 APOE ATP6V0D1 CD248 CES1 CETP CRISPLD2 CTU2 DISP1 DPEP3 DSCAML1 EIF3G FAM151A FBN2 FIBIN FNDC3B GCKR GRAMD2A HAPLN3 HMGA1 IHH KDM4D LCAT LDLR LIPC LIPG LPL NPAS4 NPC1L1 NPR3 NR1H3 ORAI3 PAFAH1B2 PCSK9 PDE5A PIEZO1 PPARA PTH1R QARS1 RNF111 SCARB1 SCMH1 SLC12A3 SMG7 STC2 TIAM2 TMEM150B TNXB TSPAN31 ZFAT ZGLP1 ZNF433

Column: 13059_2020_2252_MOESM9_ESM.xlsx-EWAS-ENLOC-PREDIXCAN-GENES-Unnamed_13
Caption: Additional file 9 PrediXcan and enloc results for presumed causal genes in the rare variant based silver standard
Genes (63): ABCA1 ABCB6 ACACB ACAN ADAMTS3 ADAMTS6 AMOTL1 ANAPC5 AP1M2 APOA1 APOA5 APOB APOC3 APOE ATP6V0D1 CD248 CES1 CETP CRISPLD2 CTU2 DISP1 DPEP3 DSCAML1 EIF3G FAM151A FBN2 FIBIN FNDC3B GCKR GRAMD2A HAPLN3 HMGA1 IHH KDM4D LCAT LDLR LIPC LIPG LPL NPAS4 NPC1L1 NPR3 NR1H3 ORAI3 PAFAH1B2 PCSK9 PDE5A PIEZO1 PPARA PTH1R RNF111 SCARB1 SCMH1 SLC12A3 SMG7 STC2 TIAM2 TMEM150B TNXB TSPAN31 ZFAT ZGLP1 ZNF433

Column: 13059_2020_2252_MOESM3_ESM.xlsx-OMIM-CAUSAL-GENES-Unnamed_5
Caption: resulting in 1592 OMIM gene-trait pairs and 101 rare variant-based gene-trait pairs (Additional file **3**)  Additional file 3 Presumed causal genes included in the OMIM database
Genes (629): A2M ABCA1 ABCA7 ABCB1 ABCB4 ABCC6 ABCC8 ABCD4 ABCG5 ABCG8 ACP5 ACTA2 ACTN4 ACVRL1 ADA ADAM17 ADNP ADRB3 AFF4 AGA AGPAT2 AGRP AIP AIRE AK2 AKT1 AKT2 ALMS1 ALOX5 AP1S3 AP3B1 AP3D1 APOA5 APOB APOC2 APOE APOL2 APOL4 APP APPL1 APTX ARHGAP31 ARL13B ARL6 ARMC5 ATP2A2 ATRX B2M BANF1 BBIP1 BBS1 BBS10 BBS12 BBS2 BBS4 BBS5 BBS7 BBS9 BCL11B BCOR BCS1L BLK BLM BLNK BMP4 BMPR2 BRAF BSCL2 C1QA C1QB C1QC C1S C2 C3 C4A C8A CACNA1C CACNA1D CACNA1H CALR CANT1 CAPN3 CARD11 CARD14 CARTPT CASP10 CASP14 CASP8 CAST CAV1 CBS CCDC28B CCL11 CCND1 CD244 CD247 CD2AP CD3G CD40 CD40LG CD46 CD55 CD79A CDSN CEL CEP164 CEP19 CEP290 CEP57 CFAP418 CFB CFH CFHR1 CFHR3 CFI CFTR CHD7 CHI3L1 CHST8 CIDEC CIITA CLDN1 CLPB COG6 COL4A3 COL4A4 COL4A5 COQ7 COX4I2 CPOX CREBBP CRY1 CSF3R CSTA CTLA4 CTNS CTRC CUL3 CUL4B CXCR4 CYBA CYBB CYP11B1 CYP17A1 CYP21A2 CYP27A1 DAOA DCLRE1C DCTN1 DDX41 DGAT1 DHCR24 DHCR7 DNAH1 DNAJC3 DNASE1 DNASE1L3 DOCK8 DRD3 DSG1 DUOXA2 DYNC2I2 DYRK1B EBP ECE1 EDA EFL1 EGFR EHMT1 EIF2AK3 EIF2S3 ELANE ELOVL4 ENPP1 EPHX2 EPOR ERCC2 ERCC4 ERCC6 ERCC8 ETV6 EXOSC2 EXTL3 F13A1 F2 F5 FANCA FANCC FANCD2 FANCE FANCG FANCI FAS FASLG FBN1 FBXL4 FCGR2A FCGR2B FECH FERMT3 FGA FLG FLI1 FMO3 FMR1 FN1 FOXD3 FOXF1 FOXP1 FOXP3 FTO G6PC1 G6PC3 G6PD GANAB GATA1 GATA2 GBA1 GCGR GCK GDNF GFI1 GHR GHRL GINS1 GJA1 GK GLA GLRX5 GNAS GPD1 GPD2 GPIHBP1 GRHL2 GSS GTF2H5 H6PD HABP2 HACE1 HAX1 HBB HDAC8 HFE HGD HLA-C HLA-DQA1 HLA-DQB1 HLA-DRB1 HLA-G HMBS HMGA1 HNF1A HNF1B HNF4A HNMT HPGD HPS1 HSD11B1 HSD11B2 HSD17B3 HSPA9 HTR2A HTRA2 HYOU1 ICOS IDS IFIH1 IFNG IFNGR1 IFT172 IFT27 IFT54 IFT74 IGF1R IGF2BP2 IGSF1 IKBKG IL10 IL10RA IL10RB IL13 IL21 IL21R IL2RA IL36RN IL4R IL6 IL7R INPP5E INS INSR INVS IRGM IRS2 ITGA8 ITGB2 IYD JAG1 JAGN1 JAK2 KANSL1 KCNJ11 KCNJ5 KCTD1 KIF1B KISS1R KLF11 KLHL3 KRAS KRT1 KRT10 KRT18 KRT8 LAMTOR2 LARS2 LAS1L LBR LCAT LDLR LDLRAP1 LEP LEPR LHX4 LIG4 LIPA LIPC LIPE LMBRD1 LMNA LOX LPL LRBA LRP6 LYZ LZTFL1 MAD2L2 MAFB MAGEL2 MAN1B1 MAP3K7 MAPK8IP1 MASP2 MAX MBTPS2 MC3R MCM8 MECOM MEF2A MEFV MEGF8 MGP MKKS MKS1 MMAA MMAB MMACHC MOG MPDU1 MPI MPO MRAP2 MS4A2 MSMO1 MSN MSTO1 MTFMT MTHFR MTNR1B MTTP MUC1 MUC7 MVK MYH11 MYH9 MYT1L NCF1 NCF2 NCF4 NDN NEK9 NEUROD1 NF1 NFIX NFKB2 NFKBIL1 NFU1 NKX2-1 NLRC4 NLRP12 NLRP3 NME1 NOD2 NOTCH1 NOTCH2 NPHP1 NPHS1 NR0B2 NR3C1 NR3C2 NRAS NSDHL NSMCE2 NSMCE3 NSUN2 NTRK2 OCRL ODAD3 OFD1 OPLAH OSMR OTULIN PACS2 PADI4 PAH PAM16 PAX4 PCCA PCCB PCNT PCSK1 PCSK9 PDE11A PDE3A PDE4D PDGFRA PDGFRB PDSS1 PDX1 PEPD PEX5 PFKM PGM3 PHF6 PHKA2 PHKG2 PIEZO1 PIGH PIGM PIK3CA PIK3R1 PKD1 PKD2 PLA2G7 PLAU PLCG2 PLIN1 PMM2 PNP PNPLA2 POLA1 POLD1 POLR3A POMC POU1F1 PPARG PPP1R15B PPP1R17 PPP1R3A PRDX1 PRF1 PRKACA PRKAR1A PRMT7 PRNP PRODH PROK2 PROP1 PRPS1 PRSS1 PRSS2 PSEN1 PSEN2 PSMB8 PTEN PTGER2 PTPN1 PTPN22 PTPRC PTRH2 RAB23 RAG1 RAG2 RAI1 RBCK1 RBM12 RBM8A RBMX RET RETN RFX5 RFXANK RFXAP RPL11 RPL26 RPS17 RPS19 RPS28 RPS7 RSPO1 RTEL1 RTN4R SALL1 SALL4 SAMHD1 SBDS SC5D SCGB3A2 SCN2B SCNN1B SDC3 SDCCAG8 SDHB SDHC SDHD SEC23B SEC61A1 SEMA3E SERPINA6 SERPIND1 SERPING1 SETD2 SGPL1 SH2B3 SHANK3 SHOC2 SIN3A SKIC2 SLC16A2 SLC17A3 SLC22A4 SLC25A13 SLC25A4 SLC26A4 SLC2A10 SLC2A2 SLC30A2 SLC30A8 SLC35A1 SLC37A4 SLC46A1 SLC5A5 SLC7A7 SLC9A3 SMAD4 SMARCA2 SMARCAL1 SMARCD2 SMPD1 SNRPN SOX3 SPG11 SPINK1 SPINK5 SPRY2 SRD5A3 STAT1 STAT3 STK4 STX11 STX16 STXBP2 SUGCT SUOX SYN2 TAF1 TALDO1 TANGO2 TBX1 TBX21 TBX3 TCF7L2 TCN2 TFR2 TFRC TG TGFB1 TGM5 THBD THOC2 THPO TMEM127 TMEM237 TMEM67 TMEM70 TNF TNFAIP3 TP63 TPO TRAIP TRAPPC9 TREX1 TRIM32 TRPM1 TSC1 TSC2 TTC7A TTC8 TTPA TUB UBE3A UBR1 UCP3 UMOD UNC13D USB1 USP8 VHL VMA12 VMA22 VPS13B VPS45 WAS WDR35 WFS1 WIPF1 WNK1 WNK4 WT1 XIAP XPNPEP3 XRCC4 XYLT1 XYLT2 YY1AP1 ZAP70 ZBTB20 ZDHHC15 ZMPSTE24 ZNF687

Column: 13059_2020_2252_MOESM3_ESM.xlsx-OMIM-CAUSAL-GENES-Unnamed_6; 13059_2020_2252_MOESM3_ESM.xlsx-OMIM-CAUSAL-GENES-Unnamed_8
Caption: resulting in 1592 OMIM gene-trait pairs and 101 rare variant-based gene-trait pairs (Additional file **3**)  Additional file 3 Presumed causal genes included in the OMIM database
Genes (630): A2M ABCA1 ABCA7 ABCB1 ABCB4 ABCC6 ABCC8 ABCD4 ABCG5 ABCG8 ACP5 ACTA2 ACTN4 ACVRL1 ADA ADAM17 ADNP ADRB3 AFF4 AGA AGPAT2 AGRP AIP AIRE AK2 AKT1 AKT2 ALMS1 ALOX5 AP1S3 AP3B1 AP3D1 APOA5 APOB APOC2 APOE APOL2 APOL4 APP APPL1 APTX ARHGAP31 ARL13B ARL6 ARMC5 ATP2A2 ATRX B2M BANF1 BBIP1 BBS1 BBS10 BBS12 BBS2 BBS4 BBS5 BBS7 BBS9 BCL11B BCOR BCS1L BLK BLM BLNK BMP4 BMPR2 BRAF BSCL2 C1QA C1QB C1QC C1S C2 C3 C4A C8A CACNA1C CACNA1D CACNA1H CALR CANT1 CAPN3 CARD11 CARD14 CARTPT CASP10 CASP14 CASP8 CAST CAV1 CBS CCDC28B CCL11 CCND1 CD244 CD247 CD2AP CD3G CD40 CD40LG CD46 CD55 CD79A CDSN CEL CEP164 CEP19 CEP290 CEP57 CFAP418 CFB CFH CFHR1 CFHR3 CFI CFTR CHD7 CHI3L1 CHST8 CIDEC CIITA CLDN1 CLPB COG6 COL4A3 COL4A4 COL4A5 COQ7 COX4I2 CPOX CREBBP CRY1 CSF3R CSTA CTLA4 CTNS CTRC CUL3 CUL4B CXCR4 CYBA CYBB CYP11B1 CYP17A1 CYP21A2 CYP27A1 DAOA DCLRE1C DCTN1 DDX41 DGAT1 DHCR24 DHCR7 DNAH1 DNAJC3 DNASE1 DNASE1L3 DOCK8 DRD3 DSG1 DUOXA2 DYNC2I2 DYRK1B EBP ECE1 EDA EFL1 EGFR EHMT1 EIF2AK3 EIF2S3 ELANE ELOVL4 ENPP1 EPHX2 EPOR ERCC2 ERCC4 ERCC6 ERCC8 ETV6 EXOSC2 EXTL3 F13A1 F2 F5 FANCA FANCC FANCD2 FANCE FANCG FANCI FAS FASLG FBN1 FBXL4 FCGR2A FCGR2B FECH FERMT3 FGA FLG FLI1 FMO3 FMR1 FN1 FOXD3 FOXF1 FOXP1 FOXP3 FTO G6PC1 G6PC3 G6PD GANAB GATA1 GATA2 GBA1 GCGR GCK GDNF GFI1 GHR GHRL GINS1 GJA1 GK GLA GLRX5 GNAS GPD1 GPD2 GPIHBP1 GRHL2 GSS GTF2H5 H6PD HABP2 HACE1 HAX1 HBB HDAC8 HFE HGD HLA-C HLA-DQA1 HLA-DQB1 HLA-DRB1 HLA-G HMBS HMGA1 HNF1A HNF1B HNF4A HNMT HPGD HPS1 HSD11B1 HSD11B2 HSD17B3 HSPA9 HTR2A HTRA2 HYOU1 ICOS IDS IFIH1 IFNG IFNGR1 IFT172 IFT27 IFT54 IFT74 IGF1R IGF2BP2 IGSF1 IKBKG IL10 IL10RA IL10RB IL13 IL21 IL21R IL2RA IL36RN IL4R IL6 IL7R INPP5E INS INSR INVS IRGM IRS2 ITGA8 ITGB2 IYD JAG1 JAGN1 JAK2 KANSL1 KCNJ11 KCNJ5 KCTD1 KIF1B KISS1R KLF11 KLHL3 KRAS KRT1 KRT10 KRT18 KRT8 LAMTOR2 LARS2 LAS1L LBR LCAT LDLR LDLRAP1 LEP LEPR LHX4 LIG4 LIPA LIPC LIPE LMBRD1 LMNA LOX LPL LRBA LRP6 LYZ LZTFL1 MAD2L2 MAFB MAGEL2 MAN1B1 MAP3K7 MAPK8IP1 MASP2 MAX MBTPS2 MC3R MCM8 MECOM MEF2A MEFV MEGF8 MGP MKKS MKS1 MMAA MMAB MMACHC MOG MPDU1 MPI MPO MRAP2 MS4A2 MSMO1 MSN MSTO1 MTFMT MTHFR MTNR1B MTTP MUC1 MUC7 MVK MYH11 MYH9 MYT1L NCF1 NCF2 NCF4 NDN NEK9 NEUROD1 NF1 NFIX NFKB2 NFKBIL1 NFU1 NKX2-1 NLRC4 NLRP12 NLRP3 NME1 NOD2 NOTCH1 NOTCH2 NPHP1 NPHS1 NR0B2 NR3C1 NR3C2 NRAS NSDHL NSMCE2 NSMCE3 NSUN2 NTRK2 OCRL ODAD3 OFD1 OPLAH OSMR OTULIN PACS2 PADI4 PAH PAM16 PAX4 PCCA PCCB PCNT PCSK1 PCSK9 PDE11A PDE3A PDE4D PDGFRA PDGFRB PDSS1 PDX1 PEPD PEX5 PFKM PGM3 PHF6 PHKA2 PHKG2 PIEZO1 PIGH PIGM PIK3CA PIK3R1 PKD1 PKD2 PLA2G7 PLAU PLCG2 PLIN1 PMM2 PNP PNPLA2 POLA1 POLD1 POLR3A POMC POU1F1 PPARG PPP1R15B PPP1R17 PPP1R3A PRDX1 PRF1 PRKACA PRKAR1A PRMT7 PRNP PRODH PROK2 PROP1 PRPS1 PRSS1 PRSS2 PSEN1 PSEN2 PSMB8 PTEN PTGER2 PTPN1 PTPN22 PTPRC PTRH2 RAB23 RAG1 RAG2 RAI1 RBCK1 RBM12 RBM8A RBMX RET RETN RFX5 RFXANK RFXAP RPL11 RPL26 RPS17 RPS19 RPS28 RPS7 RSPO1 RTEL1 RTN4R SALL1 SALL4 SAMHD1 SBDS SC5D SCGB3A2 SCN2B SCNN1B SDC3 SDCCAG8 SDHB SDHC SDHD SEC23B SEC61A1 SEMA3E SERPINA6 SERPIND1 SERPING1 SETD2 SGPL1 SH2B3 SHANK3 SHOC2 SIN3A SKIC2 SLC16A2 SLC17A3 SLC22A4 SLC25A13 SLC25A4 SLC26A4 SLC2A10 SLC2A2 SLC30A2 SLC30A8 SLC35A1 SLC37A4 SLC46A1 SLC5A5 SLC7A7 SLC9A3 SMAD4 SMARCA2 SMARCAL1 SMARCD2 SMPD1 SNRPN SOX3 SPG11 SPINK1 SPINK5 SPRY2 SRD5A3 STAT1 STAT3 STK4 STX11 STX16 STXBP2 SUGCT SUOX SYN2 TAF1 TAFAZZIN TALDO1 TANGO2 TBX1 TBX21 TBX3 TCF7L2 TCN2 TFR2 TFRC TG TGFB1 TGM5 THBD THOC2 THPO TMEM127 TMEM237 TMEM67 TMEM70 TNF TNFAIP3 TP63 TPO TRAIP TRAPPC9 TREX1 TRIM32 TRPM1 TSC1 TSC2 TTC7A TTC8 TTPA TUB UBE3A UBR1 UCP3 UMOD UNC13D USB1 USP8 VHL VMA12 VMA22 VPS13B VPS45 WAS WDR35 WFS1 WIPF1 WNK1 WNK4 WT1 XIAP XPNPEP3 XRCC4 XYLT1 XYLT2 YY1AP1 ZAP70 ZBTB20 ZDHHC15 ZMPSTE24 ZNF687

Column: 13059_2020_2252_MOESM5_ESM.xlsx-BioVu-Unnamed_4
Caption: Additional file 5 BioVU table
Genes (297): ABCF3 ABHD17C ACE ADAM15 ADAMTS10 ADGRG6 ADH1A ADORA1 ADRB1 AGT AHI1 AIDA AIF1 AMZ1 ANKDD1B ANKRD9 AOC1 AP1S1 AP3D1 AP5B1 APEH ARHGAP42 ARL14EP ATF4 BACH2 BAG6 BARX1 BCKDK BLK BOK C1GALT1 C1QTNF4 CACNB2 CAMKV CARD9 CASKIN1 CBFA2T2 CBX6 CCDC17 CCDC171 CCDC187 CCDC50 CCDC57 CCDC71L CCDC97 CCNE1 CCNJ CDC25A CDK6 CELSR2 CEP43 CERS5 CFAP61 CHD8 CHMP3 CHRNB1 CIAO3 CIB4 CILP2 CLCN6 CMIP CNNM2 COL16A1 COLGALT2 CREB3L2 CRELD1 CSK CSTPP1 CTSW CYB5D1 CYLD CYP1A1 D2HGDH DCAF7 DCBLD1 DHRS11 DHX36 DPYSL4 DYM E2F1 ECE2 EFEMP1 EFEMP2 EIF5A2 ELAVL2 ENTR1 ETS2 EXOSC9 FADS1 FADS2 FAM117B FAM221B FBF1 FBXW8 FES FGF5 FHIP2B FRS2 FUBP1 FURIN FUT2 GATA3 GDF5 GEMIN4 GGCX GNA12 GPR25 GPR61 GSDMB GTF2I GUCY1A1 HAGHL HEXIM1 HFE HHEX HLA-DOB HLA-DQA1 HLA-DQA2 HLA-DRB1 HMGA2 HRCT1 IL18R1 IL6R INAVA IP6K2 IRGM JHY JPH2 KANK2 KAT8 KBTBD2 KCNE2 KCNH2 KCNJ12 KCNJ16 KCNK3 KDM6B KLF11 KLF14 L3MBTL3 LACTB LFNG LHCGR LIN28B LIPA LOX LPGAT1 LRP1 LRP4 LRRC73 LTBP1 LUZP1 MAB21L4 MAMSTR MEF2D MFAP2 MGMT MIA3 MICA MIER3 MLST8 MORF4L1 MPHOSPH6 MRAP MRAS MRPL38 MRPS6 MST1 MST1R MYO9B NAA38 NBEAL1 NCOA5 NDUFAF1 NDUFAF6 NDUFS3 NFAT5 NFATC4 NME9 NPIPB7 NPR3 NPTXR NR1H3 NTN5 NUPR2 ORMDL3 OVOL1 P4HA2 PARK7 PCSK1 PCSK9 PDGFD PDIA2 PDLIM4 PDXK PHACTR1 PHLDB3 PIGF PINLYP PITX1 PLCE1 PLEKHJ1 POM121C PPP1R18 PRDM8 PRKAR2B PRR5L PRRT3 PSPH PSRC1 PXMP4 RAB24 RAD9B RASIP1 RERE REST REXO1 RIMKLB RMC1 RPIA RPP21 RSBN1L RTP5 RYK SCMH1 SERPINB7 SERPINH1 SIK2 SKOR1 SLC16A6 SLC16A9 SLC22A4 SLC25A28 SLC26A3 SLC4A7 SLC61A1 SLC7A1 SLCO1C1 SLF2 SMAD3 SMOC2 SOCS2 SOCS5 SORT1 SPAG8 SPATA33 SPDYE5 STAT6 STK32B STMP1 SUGCT SULT1A2 SWAP70 SYTL2 TBC1D7 TBX2 TCF21 TCF7L2 TEFM TFAP2B TGFB1 TLCD2 TMEM176A TMEM219 TMEM258 TNFRSF14 TNFRSF6B TNRC6A TRAF3 TRIM47 TRIM8 TSEN15 TSPAN2 TULP1 TULP4 TWIST1 UBE2L3 UFL1 UGT3A2 UNC13D UQCC1 USP3 VPS11 VPS29 WDR35 XRCC1 ZBTB38 ZBTB4 ZBTB46 ZBTB7A ZBTB7B ZCCHC24 ZMIZ2 ZNF318 ZNF575 ZNF652 ZWILCH

Column: 13059_2020_2252_MOESM8_ESM.xlsx-OMIM-ENLOC-PREDIXCAN-GENES-Unnamed_2; 13059_2020_2252_MOESM8_ESM.xlsx-OMIM-ENLOC-PREDIXCAN-GENES-Unnamed_13; 13059_2020_2252_MOESM6_ESM.xlsx-OMIM-GENES-INCLUDED-IN-ANALYSIS-Additional_Table_A4_OMIM_genes_included_in_the_analysis
Caption: Additional file 8 PrediXcan and enloc results for predicted causal genes selected based on OMIM
Genes (173): ABCA7 ABCC8 ABCG5 ABCG8 ACTA2 ADAM17 ADNP AFF4 AKT1 APOA5 APOB APOC2 APOE ARL13B ATP2A2 BANF1 BBIP1 BBS1 BBS4 BBS9 BCS1L BLK BLM BLNK BMPR2 C2 C3 C4A CACNA1D CACNA1H CALR CARD11 CAV1 CCDC28B CD247 CD40 CDSN CEL CEP57 CFAP418 CFB CHD7 COQ7 CREBBP CSF3R CTLA4 CYP17A1 CYP21A2 DGAT1 DHCR24 DYNC2I2 ELANE EPOR ERCC2 F2 F5 FANCE FANCG FAS FASLG FCGR2A FCGR2B FERMT3 FGA FLG FLI1 FTO G6PC3 GATA2 GNAS GPD1 HACE1 HLA-C HLA-DQA1 HLA-DQB1 HLA-DRB1 HLA-G HNF1B HNF4A HSD11B1 HSD17B3 HYOU1 IFNGR1 IFT172 IFT74 IGF1R IGF2BP2 IL13 IL21 IL21R IL2RA IL4R INS IRGM IRS2 KCNJ11 KIF1B KRT18 KRT8 LDLR LDLRAP1 LEPR LIPA LPL LRBA MEFV MKS1 MMACHC MOG MRAP2 MS4A2 MTFMT MTNR1B MVK NFIX NFKBIL1 NLRP3 NOD2 PADI4 PAM16 PCSK1 PCSK9 PDE3A PDGFRB PEPD PHKG2 PLCG2 PLIN1 POMC PPARG PRDX1 PRKAR1A PSMB8 PTEN PTPN22 RFXANK RPL26 RTEL1 SALL1 SDC3 SDCCAG8 SDHD SEC23B SETD2 SH2B3 SIN3A SKIC2 SLC17A3 SLC30A8 SLC35A1 SLC37A4 SLC5A5 SMAD4 SPG11 STAT1 STAT3 STK4 STX11 STXBP2 TALDO1 TBX21 TCF7L2 TG TNF TNFAIP3 TPO TRAPPC9 TTC8 UBR1 UNC13D WFS1 WT1 ZBTB20

Column: 13059_2020_2252_MOESM4_ESM.xlsx-EWAS-CAUSAL-GENES-Additional_Table_S5_Genes_suggested_as_causal_by_rare_variant_association_studies
Caption: first silver standard was based on the OMIM (Online Mendelian Inheritance in Man) database [**4**]  Additional file 4 Genes suggested as causal by rare variant association studies
Genes (78): A1CF ABCA1 ABCB6 ACACB ACAN ADAMTS3 ADAMTS6 AMOTL1 ANAPC5 AP1M2 APOA1 APOA5 APOB APOC3 APOE ARMC5 ATP6V0D1 CD248 CD300LG CD36 CES1 CETP COL18A1 CRISPLD2 CTU2 DISP1 DPEP3 DSCAML1 EIF3G FAM151A FBN2 FGB FIBIN FNDC3B GCKR GRAMD2A H1-5 HAPLN3 HMGA1 IHH JAK2 KDM4D KRT40 LCAT LDLR LIPC LIPG LPL NPAS4 NPC1L1 NPR3 NR1H3 ORAI3 PAFAH1B2 PCK1 PCSK9 PDE5A PHKB PIEZO1 PPARA PTH1R QARS1 RNF111 SCARB1 SCMH1 SLC12A3 SLC25A30 SMG7 STC2 TIAM2 TMEM150B TNXB TSPAN31 ZFAT ZFPM1 ZGLP1 ZNF433 ZNF574
